Source: Rummagene, which extracts columns of genes from supplementary tables. Genes are given as human symbols even where the study used another organism, and not in the table's order.

Genes (5): MAP3K14, NFKB2, TRAF3, RELB, CHUK
Column: jhi_20250104_tables1.docx-0-Gene

Genes (8): LTBR, TRAF3, TNFRSF13C, NFKB2, TNFRSF11A, RELB, CHUK, CD40
Column: jhi_20250104_tables2.docx-0-Gene

Paper: PMC12829755
